Paper: PMC4060751
Source: Rummagene, which extracts columns of genes from supplementary tables. Genes are given as human symbols even where the study used another organism, and not in the table's order.

Column: BMRI2014-435853.pdf-8-Symbol
Genes (23): GNA11 NRDC TNF PON2 NAA38 MTHFR RAMP1 PROZ SLC31A2 CALCRL EDN1 TREX1 EDN3 NT5DC3 EDNRA RAMP2 HTR2A F2 KCNK18 PDIK1L CALCA TGFBR2 ESR1

Column: BMRI2014-435853.pdf-8-Symbol_1
Genes (19): NME3 GRK6 GGCX PROS1 RAMP3 ATP2B4 BBS4 GP5 F9 DYNLT4 MRPL28 THBD BBS1 NDUFB10 F2RL3 TGFBR1 SERPINA5 PROC AKR7A2

Column: BMRI2014-435853.pdf-9-Gene_symbol
Genes (33): OFD1 SERPIND1 SCN1A CACNA1A MMP9 SAA2 INPP5E CDKN1A SERPINE2 TPT1 MTHFR COL4A1 FN1 NAA38 HDAC3 HMOX1 PLAT HABP2 BLVRB F2 CACNB1 COL4A2 ATP1A2 SAA4 STAT3 COL4A4 TREX1 PGK1 POR COL4A6 COL4A3 THBS2 COL4A5

Column: BMRI2014-435853.pdf-9-Gene_symbol_1
Genes (32): KLK6 COL1A1 CCSER2 TFPI COL7A1 LCN2 COL16A1 BMP3 KISS1 CXCL5 LAMA1 BTC NID2 PRSS2 UFD1 CXCL6 THBS3 TF UBC TGFBI HAPLN1 DCN CD93 SERPINI1 CXCL1 YWHAG MMP26 CACNB4 PZP CABP1 MMP2 CTSG
